Source: Rummagene, which extracts columns of genes from supplementary tables. Genes are given as human symbols even where the study used another organism, and not in the table's order.

Genes (42): ADNP2, AGBL5, AHR, ALDOC, ASPHD1, BOLA3, C2orf69, C9orf85, CAB39L, CCDC102B, CD226, CFAP68, CLIC6, CTNNA3, DDX19B, FBXW7, GRIK2, HOXB6, LARP1B, LCE3D, LRP5, NEUROD6, OGG1, PLCXD2, PLP1, RAB4B, RAD54L, RNF8, SALL4, SNCA, SST, ST7, SUB1, SYCP2L, TAFA1, TCF7L2, TOB1, TRIQK, TSHZ1, VAMP2, VWA3B, WDR6
Column: 41598_2019_54447_MOESM3_ESM.xlsx-Sheet1-Unnamed_3; 41598_2019_54447_MOESM4_ESM.xlsx-Supplementary_Table_S2-Unnamed_3
Caption: The final lifespan predictor was based on 4**2**  Supplementary Table 2

Paper: PMC6908713
